Source: Rummagene, which extracts columns of genes from supplementary tables. Genes are given as human symbols even where the study used another organism, and not in the table's order.

Genes (7): F5, F2, F9, F8, F7, F3, ATP5PF
Column: v1.xml-Table_4-Feature_Number

Paper: PMC8918043
